Paper: PMC11336640 (part 1 of 4)
Source: Rummagene, which extracts columns of genes from supplementary tables. Genes are given as human symbols even where the study used another organism, and not in the table's order.

Column: mmc1.xlsx-Compound-target1-Unnamed_3
Genes (174): HCRTR1, MAP3K20, THRB, ALOX12, HTR1A, OPRD1, VDR, KDR, CYP2C19, MTNR1B, GRM1, POLB, PDE2A, SERPINA6, PTGER2, CES2, KCNH2, PTPN1, PGR, PTGER4, RORA, OPRK1, KIT, LIPE, SMO, TRPM8, PTPRF, PRKCH, TGFBR1, CTSD, F10, NR1I2, AKR1C3, PTGER3, PPARG, APP, PLA2G4A, AGTR1, MDM2, AMPD2, CDK8, FASN, PDE4B, TACR2, ESR2, IDH1, PLA2G1B, PTPN11, CDK1, PRKDC, CNR1, MET, SLC6A4, SLC6A2, CYP19A1, MAPK13, MTOR, CTSA, ACE, KIF11, PDE4A, FABP1, RORC, CFD, GRM2, ITK, PTGDR2, CCNT1, PDE10A, PTGFR, IL6ST, ACP1, HSD11B2, ALOX5, MAPK8, CYP3A4, SYK, CASR, G6PD, TRPV1, EDNRB, ALOX5AP, NOS2, NR1H3, PIK3CA, S1PR3, CPT1A, HPGDS, ESR1, PIK3CB, DRD2, CYP2D6, NR1H2, HSD11B1, PPARD, RASGRP3, GLRA1, PDGFRB, MMP13, BCHE, ADORA1, CTSK, F2, PRKCA, CCR1, NPC1L1, MAPK10, ALK, CHRM2, AVPR1A, SLC6A3, MAPK11, MMP1, PTGDR, PDE4C, HMGCR, ECE1, PFKFB3, PTPN2, SLC16A1, GRIA2, PTGER1, PYGL, TKT, SHBG, SLC10A2, CYP17A1, PCSK7, S1PR2, MMP3, PRKCB, S1PR1, CXCR1, DHCR7, THRA, HAO1, PRKCE, CYSLTR1, BACE1, EDNRA, CYP51A1, TOP2A, CNR2, NR3C1, MTNR1A, PTGS2, TNF, PDE4D, CHRM1, ACHE, SHH, AR, PPARA, LTB4R, TGFBR2, CYP2C9, ACKR3, HCRTR2, CDC25B, MDM4, SIGMAR1, ADORA2A, CRHR1, LSS, MMP2, TACR1, PTGES, EPHX2, AKR1B10, CDC25A, TTK, CD81, MAPK14, MERTK

Column: mmc1.xlsx-Compound-target1-Unnamed_7
Genes (198): ESR1, HRAS, PRKDC, PDE4D, CASP3, IRAK4, CA9, PYGL, SCARB1, DRD4, CA2, KCNH2, CXCR2, CDK6, CDK9, MTNR1A, CSNK1A1, CFD, F2R, GRB2, JAK3, S1PR3, CA12, FGFR2, TSPO, GABRA5, ROS1, SMYD2, IGF1R, EGFR, EZH2, CDK5, TYRO3, AMPD2, HSD11B1, PGGT1B, CASR, EPHX2, RIPK3, SLC6A4, RORC, SYK, JAK1, PRKCG, TNK2, MDM2, PRKCQ, CDK1, ERBB2, ADA, MAPK9, CDK2, PDE5A, FASN, IMPDH2, PDE10A, MAP3K8, GBA1, CDC25B, PDE4A, PIK3CD, ITK, TOP1, MAPK12, VHL, CCKBR, CDK4, KDR, AXL, CTSD, PDE4C, PDE3B, HTR2C, MAPK14, MMP13, P2RX3, AR, CACNA1H, MAP2K1, PGR, FFAR1, FLT1, REN, NTRK1, ESR2, AVPR1A, FGFR1, FAAH, F2, CNR2, DRD2, OPRM1, TTL, NQO2, MAPK1, SLC16A1, BACE1, CSF1R, MTOR, SLC6A3, MET, S1PR1, SHH, HCRTR2, IKBKE, CNR1, HCK, PDE7A, PRKCD, FAP, ALK, KIF11, PTGS2, GSK3B, AURKB, PDE1A, HCRTR1, PIK3CA, GLRA1, HSP90AA1, PIK3CG, FGFR3, CCNT1, CA1, CDC25A, UPP1, GPR88, JAK2, NR3C1, BRAF, SLC29A1, CAPN1, SLC6A1, PRKCE, ADORA3, GYS1, OPRD1, APP, SMO, PFKFB3, VDR, PIK3CB, LCK, HTR2A, RIPK2, SLC5A2, FKBP5, ABCB1, CHRM1, AKR1B1, GLRA2, AKR1B10, AURKA, SLC5A1, ADAM17, ABL1, MCHR1, PRKCB, CYP19A1, AKT1, KLK3, SLC18A3, ADORA2B, MKNK2, PRKCH, LTB4R, TBK1, GRM5, MAPK8, ADORA1, VAV1, SRC, PLCG1, CDK7, MMP1, TACR3, MERTK, ATP12A, RPS6KA5, CTSB, MTNR1B, CACNA1B, MAP3K7, F10, GCK, TNF, PLA2G1B, SOAT1, ADORA2A, PDE4B, CAPN2, PDPK1, PLA2G7, TRPV1, PDE3A, CTSL, OPRK1, TGFBR1

Column: mmc1.xlsx-Compound-target1-Unnamed_11
Genes (209): TOP1, ICAM1, NEK2, MDM2, HMGCR, CRHR1, MAPK9, MMP1, SORD, SLC22A12, PIK3C3, TTR, LCK, NTRK1, AVPR2, HSP90AA1, MDM4, PFKFB3, HSD11B1, NR1H4, PIM2, AXL, P2RX7, AKR1C1, CA1, ACHE, ABCG2, MAP3K20, FGF2, HSP90AB1, C5AR1, PIK3CD, MTOR, PLA2G1B, VCAM1, PARP1, AKR1C2, SYK, PIK3CB, AKR1A1, DAPK1, PDPK1, CSNK2A1, TNKS, PI4KB, TERT, PIK3CA, TYRO3, MPO, ADORA3, PTAFR, KIF11, MET, BCL2, CTSS, CYP1B1, AMY1A, CA4, AKR1C3, CAMK2B, PRKCA, PTK2, CA12, SSTR3, ESR1, CNR1, NTRK3, ARG1, AKR1C4, DYRK1A, MAPK14, PIK3R1, PYGM, F2, GABRA5, AGTR1, CXCR1, NPY5R, TACR1, ALOX12, KDR, ALK, ADORA2B, GRK6, JUN, ALOX5, NR3C1, SELE, DRD4, VEGFA, BCL2L1, AR, F2R, MERTK, GRM5, AVPR1A, KCNA5, MAOA, CA7, TACR3, IRAK4, MMP12, SMO, ABCC1, RXRA, AKR1B10, PIK3CG, P2RX3, CA14, SHBG, AKR1B1, HCRTR2, CDK1, ADORA1, AURKA, LGALS9, GSK3B, CA9, HSD17B1, PER2, TGFBR1, PIM3, IGF1R, NEK6, AKT1, CYP51A1, LRRK2, TYR, EGFR, TNKS2, FLT3, ESRRA, CHRM1, MPG, UGCG, MMP2, ALOX5AP, GCK, CCR1, XDH, SRC, CA5A, CA3, PRKACA, AHR, PRCP, PDE10A, SSTR4, NCOA2, GPR35, GLO1, ST6GAL1, CAT, PTGS2, SLC6A2, JAK2, GABRA1, CNR2, MMP9, HSD17B2, BACE1, CYP19A1, ESR2, CDK2, CDK6, MAPK11, NUAK1, ADORA2A, JAK3, NOX4, CFTR, MTNR1B, LGALS3, HCRTR1, MTNR1A, SSTR2, FGF1, JAK1, PTPRS, CFD, PIM1, SSTR1, EZH2, MMP13, AURKB, HPSE, KCNK3, PTGS1, PYGL, HAS2, MMP3, MAPT, CA13, PLK1, ABCB1, CA2, TGFBR2, MAPK8, APP, GABBR1, PDE2A, ALOX15, NTRK2, CD38, SSTR5, CA6, NR1I2, PKN1, HAO1

Column: mmc1.xlsx-Compound-target1-Unnamed_15
Genes (250): SRC, NEK2, ABCB1, KDM6B, KDM4C, MCHR1, GRK6, ESR2, CXCR1, CDC25B, PDE5A, CPT1A, MME, MET, AKR1C2, HSP90AA1, PIM1, MMP2, CSNK1D, AXL, DRD4, MTNR1A, FOLH1, CXCL8, MMP12, HSD11B1, TYR, PTGER3, PPOX, CA14, PTPRS, CD38, ACHE, ADRA2A, KDM4E, CNR1, ADRA2B, METAP2, NAAA, MAPT, TYK2, CA1, INSR, ALOX15, BRS3, ADORA2B, CA13, CSNK2A1, AKR1B1, KCNA3, ESR1, HSPA1A, PTGER4, PTGDR2, PIK3CG, PIM2, XDH, ARG1, PDE4D, CMA1, KDM5A, TTR, SYK, HSD17B1, ABAT, PDE4C, PIK3CB, PTGER2, PIK3CA, GSK3A, KDM5B, MMP3, AGTR1, PDE7A, CA5B, TNKS, CA5A, CBR1, BCHE, MAOB, MKNK1, BCL2, MAPKAPK2, MYLK, HDAC3, CYP1A2, CNR2, MDM2, AVPR2, JAK2, PLA2G1B, CYP1B1, PTGES, CAMKK1, PGR, CDK1, ADORA3, MAPK8, PDE4A, MMP13, DGAT1, SLC6A4, PTGS1, ADRA2C, ALOX5, KCNA5, CASP1, OPRM1, CDK6, BACE1, PARP1, CYP19A1, CA2, PDE8B, PTGER1, ABCC1, GLO1, ESRRA, PFKFB4, CREBBP, PLG, PTGS2, MPO, CCR2, TAAR1, HCRTR1, SLC22A12, CDC25A, PYGL, HSF1, ACE, P2RX7, CLK4, PTGDR, TBXA2R, DAPK1, DHODH, PIM3, CAMK2B, MCL1, NOTUM, CPB2, DYRK1A, TOP1, AKT1, PDE4B, NUAK1, CA9, HDAC2, NR4A1, PLK1, ATM, AKR1C3, GSK3B, OPRK1, FAAH, CA6, ST6GAL1, PDE10A, AKR1B10, AR, HRH3, CCKAR, SRD5A1, SLC16A3, PLA2G2A, NEK6, PTK2B, LDHB, AMY1A, PIK3R1, CDK8, PGGT1B, ADRA1A, GRM5, ALK, EGFR, LDHA, TBXAS1, TGFBR1, ITGAV, DNMT3A, PTGIR, MAPK14, TNKS2, KDR, EDNRA, ADRA1B, MAP2K1, PIK3CD, CAMKK2, BRD4, AKR1C4, ABCG2, CA4, HDAC1, CDK2, TOP2A, OPRD1, CA7, GPR35, ALOX5AP, HMGCR, AHR, PRKDC, TERT, CSNK1G1, APEX1, KIT, CFTR, PKN1, NTRK1, KDM2B, CA3, MPG, RHOA, AKR1C1, SLC6A3, ALOX12, ADORA1, LIMK1, AKR1A1, HPGDS, HSD17B2, FLT3, PFKFB3, ODC1, MAOA, GYS1, NOS2, PARP2, CCR9, EPHX2, AURKB, ADORA2A, SCN9A, IGF1R, DYRK2, CTSA, APP, JAK1, NOX4, PTAFR, F2, CA12, MTOR, KDM5C, MMP9, PTK2, HCRTR2

Column: mmc1.xlsx-Compound-target1-Unnamed_19
Genes (148): SSTR5, RXRA, SLC22A12, BACE1, ESR1, HAS2, P4HTM, BRAF, SIRT1, ABCC1, SLC5A1, LGALS3, PFKFB3, PTGS2, TNKS, NOX4, CASP7, PLK1, MMP13, FLT3, MYLK, NCOA2, SLC6A2, ADORA1, AHR, CDK6, ABCG2, DAPK1, MMP9, CASP3, CA13, ADK, PLA2G1B, ALPL, MPG, TERT, HSD17B1, CAT, HSP90AB1, TOP2A, SIRT5, PKN1, PTPRS, PIK3CG, CDK1, HSD17B2, AKR1B1, TYR, TTR, ALOX5, FGF2, MAP2K1, SLC5A2, CA4, EDNRB, CSNK2A1, CYP19A1, LGALS9, APP, CA6, AURKB, APEX1, LCK, PIM1, CASP6, CA12, MET, PRKACA, ELANE, MMP2, IGF1R, PTAFR, NEK2, PTGS1, FGF1, PTK2, SIRT2, CA3, AKR1C1, TOP1, HSP90AA1, TRPV1, AKR1C2, GRK6, CAMK2B, AXL, DRD4, SRC, ESRRA, VEGFA, CASP8, GSK3B, PIK3R1, SSTR4, KDM4E, BCHE, CA7, CA1, SSTR2, AKR1A1, SYK, MAOA, ADORA3, ALOX12, AVPR2, CA14, AKT1, INSR, ADORA2A, NUAK1, GLO1, CXCR1, CA9, MPO, ALK, ABCB1, CD38, NEK6, XDH, MAPT, MMP3, GPR35, ARG1, AMY1A, EDNRA, F2, PYGL, CASP2, HPSE, ESR2, TNKS2, MMP12, CA2, PARP1, FASN, KDR, CYP1B1, SSTR3, EGFR, ALOX15, ACHE, AKR1C4, AKR1B10, SSTR1, CFTR, CA5A, AKR1C3, CDK2

Column: mmc1.xlsx-Compound-target1-Unnamed_23
Genes (310): P2RX7, CASP7, PREP, ITK, PDE7A, PABPC1, MET, AR, SCN9A, CMA1, BCHE, CA7, CA1, AKR1B10, PTGS2, JAK2, TOP1, CYP1B1, GSK3A, MME, CBR1, SLC22A12, PIM1, HTR1D, JAK3, NTRK1, HIF1A, SLC6A3, PTGER4, SRD5A1, CYP11B2, REN, DNM1, UGCG, CA3, HCRTR2, DRD2, IGF1R, PLA2G2C, AMY1A, CHRM4, APEX1, PIK3CA, KCNK3, GRK2, CA14, GCK, GRM8, NOS2, AKR1C1, HSD17B7, PLA2G10, EPHX1, MAPK11, FUCA1, PRKCG, KDM4E, CAPN1, PLG, CDK6, PFKFB3, MMP3, HTR7, CSNK2A1, PTGER2, MMP9, BDKRB1, DAPK1, INSR, NUAK1, TDP2, CHEK1, ST6GAL1, RBP4, SHBG, CA2, MAP3K5, ADRA1D, ADAM17, GSK3B, PDE3B, NEK2, CASP3, CASP1, APP, BRD4, CTSS, CTSV, GPR35, KIT, ABCG2, PDE3A, PLA2G2A, GABRA3, CDK8, ALOX5, F2R, PTPRS, TYR, LIMK1, TYK2, CA4, ADRB1, IDH1, MAP2K1, CRHR1, CDK2, CNR1, GRM2, CDK9, CHRM3, MMP8, CA12, CNR2, XDH, MAPK9, KDR, PDE4D, NR1H3, GABRA2, OPRD1, PKM, TGM2, HTR2C, AURKA, IMPDH2, HSD17B3, TRPA1, CD38, PIK3R1, SRD5A2, CXCR2, HSD17B2, PTK2, ELOVL6, TNKS, AOC3, CDC7, FAAH, LYPLA1, CPT1A, AKR1C2, PIK3CG, HCRTR1, FLT3, ACP3, TNK2, TTR, TRPM8, LYPLA2, HSD11B1, ABCC9, TGM1, CYP17A1, MMP13, CHRM1, HSP90AA1, CAMK2B, CTSK, PRSS1, PTGES, MPG, IMPDH1, CA9, HSD17B1, MGLL, CDK1, HRH3, CA5A, EZH2, PDE10A, ALOX12, ESRRA, NEK6, PYGL, ELANE, ADRB2, HTR1A, ARG1, CYP11B1, VCP, CREBBP, MMP1, CTSL, ABCC1, TTK, ADORA2B, CA5B, PTGS1, TERT, MTOR, ADORA1, CHRM2, SLC6A2, F13A1, AKR1C4, HTR1B, PDE4B, JAK1, ADRB3, AXL, IKBKB, PLK1, ACHE, PSMB5, KCNK9, ABL1, CA6, GRM4, MAP3K14, FDFT1, NR1I2, OPRM1, AKR1B1, ROCK2, NOX4, CASP8, CCR1, ABCB1, MMP2, SCN2A, MDM2, PKN1, MPO, SYK, TNKS2, AURKB, EPHX2, NAE1, GABRA6, ESR1, ALK, BRS3, ALOX15, MMP12, MMP14, PPIA, CFTR, PARP1, CA13, AKT1, BACE1, ADORA3, CYP19A1, HTR1F, PRKDC, DRD4, PLA2G1B, AVPR2, IL6ST, CCKBR, ERBB2, NR3C1, EIF2AK3, PIK3CD, MAPK1, FKBP1A, VDR, SCN10A, CSF1R, PLEC, SLC6A4, SORD, ODC1, CTSB, HTR6, GBA2, AHR, HMGCR, FBP1, MAPT, MYLK, GRM6, P2RX3, PTPN1, SIRT1, CHRNA7, XIAP, NPY5R, UTS2R, AKR1A1, CFD, SRC, F2, TOP2A, MAOA, PIK3CB, NOS1, ADORA2A, F10, PDK1, MMP7, PTGER3, PLA2G7, TRPV1, AKR1C3, GRM3, TACR3, CXCR1, DPP4, GRK6, TSPO, MAPK14, PNP, GRM5, NR1H4, GLO1, EGFR, MCL1, ESR2

Column: mmc1.xlsx-Compound-target1-Unnamed_27
Genes (712): DRD4, GPBAR1, MAP3K9, PIK3CD, MAPKAPK2, MGAM, HPGD, FPR2, MAPKAPK5, AXL, EPHA4, STK17B, NEK6, SLC5A1, LTA4H, KIF11, SLC5A7, CA1, AKR1C1, CAMK2B, CA5A, HSPA8, AGPAT2, MAPK11, MAP2K4, PIP4K2C, ROCK1, FGFR1, HTR2C, PKM, HSPA5, P2RX7, PIK3C2G, GPR84, EPHX2, HTR3A, PLA2G7, SMARCA2, CPT1A, HDAC7, CYP1B1, MARK2, QDPR, SLC9A1, TBXAS1, NTRK1, NR1H4, HCRTR2, SF3B3, CSNK1G2, MAPK10, MAPK14, NCOA1, NR4A1, DYRK1A, TRPV1, CALCA, CTSK, THRA, EPHX1, FLT4, RAC1, PPARD, GSK3B, ADAMTS4, UQCRB, NOS2, APP, ADRA2C, SCN2A, ALPL, GLI1, CA4, ADAM33, ITK, TTR, FABP1, CXCR1, KDM5C, AGTR1, CES2, BRD3, MTNR1A, CCR1, PDE4C, SHH, ROS1, ATM, JAK1, CAPN2, MMP8, ATR, BAZ2B, CBR1, BLK, EPAS1, NPY5R, PROKR1, HSP90B1, OAT, CAPN1, KDM5A, GCGR, HDAC11, NEK1, CA7, PAK4, SLC6A4, ESRRG, CDK9, BAD, P2RX3, PIM2, RARA, CSF1R, PHKG2, NOX1, PYGL, ABCC1, FABP4, ADRB1, MIF, GRM5, XPO1, F11, GUSB, CA6, MPO, KIT, FYN, GRK2, VCP, LDHA, TYR, RARG, LDLR, ALOX5AP, PIK3CB, SCD, PTGDR, PIK3CG, GLI2, GSK3A, SIRT3, IKBKE, SLC28A2, TGM2, PRCP, CDK1, CHEK1, CTSL, CFTR, ALOX5, BRAF, MMP15, NR3C1, SIRT1, CA5B, PLAU, TTK, FABP3, CA13, PTGFR, PLAA, FGFR3, TXK, PIM1, REN, RORC, RPS6KA4, IMPDH1, NFKB1, TUBB1, CYP27A1, TACR2, MMP10, MMP12, PTK6, SLC5A4, PGD, EGFR, DAO, MAP3K1, PTPN2, AMY1A, HTR7, KCNK3, AR, PLA2G1B, CYP1A2, MMP16, STK10, ADORA1, STAT3, DPP4, FAAH, IRAK1, CFD, DAPK3, PDPK1, EIF2AK3, MTOR, PLA2G5, ERN1, FBP1, ESRRB, PTAFR, RPS6KA1, KDM4A, CALM1, ECE1, DRD1, POLB, NQO2, IMPDH2, MBD2, PPARG, PGGT1B, GRM1, CLK1, LIPG, KLK1, BMP1, SLC2A3, QPCT, ADAM17, ODC1, CDK8, HTR1A, SIRT2, ITGAL, CA14, AVPR2, CHRNA7, MAPK1, IL2, IDH1, FDFT1, NR1D1, ACP1, ABAT, PRF1, ABCB1, EZH2, IGFBP1, HSPB1, HMGCR, NUAK1, PFKFB3, PLG, PKN1, FEN1, MME, MAP3K8, TRPM8, PRKD1, APEX1, AHR, TBXA2R, OXTR, PLK3, SGK1, MMP26, HSD17B3, SLC22A6, IRAK4, STS, MMP7, S1PR1, HDAC1, ADRA2B, KDM4C, KAT2B, KDM4E, ENPP1, PRKCE, SRC, CYP11B1, SCARB1, LDHB, S1PR3, SLC6A2, BCL2L1, AKT2, BMX, CLK3, RORA, MDM4, G6PD, GRK6, ADRA1A, ADAMTS5, GPR35, HIPK4, NR1I2, PDE4B, MAPK3, HDAC10, TUBB3, STAT6, SLC2A2, CTSD, IDO1, MDH2, PLK4, TOP1, MGMT, PGF, CNR2, CCR4, EPHB1, CES1, SCN9A, RPS6KA3, SOAT2, SOAT1, GRM4, CYP11B2, LNPEP, BAZ2A, AAK1, ALOX12, TKT, LIPC, PTPN6, C5AR1, OPRM1, EDNRA, BRD4, NAAA, PRKDC, ROCK2, ALOX15, MMP13, HTR1B, TACR1, CTSS, CCR9, DRD2, CXCR3, XDH, NOX4, PDE10A, HCRTR1, NPC1L1, LTB4R, MAPT, SLC6A3, CNOT7, OPRD1, HSP90AB1, EPHA1, TLR9, CDC25B, PTGS1, LYN, SLC1A3, KISS1R, PDE7A, DRD3, SPHK1, ADRB2, HTR2B, KLK2, RXRA, ADRA2A, PDGFRA, FABP5, DAPK1, AKR1B10, HIF1A, KAT2A, SERPINA6, ESRRA, RPS6KB1, PI4KB, HSD11B1, DUSP3, TBK1, FGFR4, ACVR1, PIK3CA, RET, GSTA1, YES1, PTGER2, SRD5A1, GCK, SLC29A1, RPS6KA2, CTRC, BACE1, CCKAR, FLT3, IGFBP4, GSR, CISD1, HTR6, HDAC6, CSNK1D, NR3C2, PLEC, ARG1, ADAM10, EPHB4, MAP3K12, PDGFRB, CMA1, EZR, ME1, ACHE, PIP5K1C, FPR1, INSR, PDK1, PITRM1, EPHB2, CASP7, GRK7, CCNT1, ST6GAL1, CACNA2D1, CYP17A1, NOS1, CHRM1, PRKACA, FCER2, CASP3, FASN, XIAP, SIGMAR1, TSPO, DNM1, CCKBR, CXCR4, SQLE, CASK, SLC16A1, CYP3A4, LRRK2, SLC10A2, DSTYK, CHEK2, EEF2K, BCHE, KDM5B, PRKCG, PRKCI, TYK2, CASR, UTS2R, ADRA1B, GRIA1, RAF1, MAP2K1, ERCC5, NAE1, TEK, MAP2K2, CASP6, HDAC8, PIM3, DAPK2, PDE2A, MT-ND4, BRPF1, PTK2, DYRK1B, TRPA1, MTNR1B, EP300, OPRK1, BACE2, CDK4, TAS2R31, WDR5, ACACB, CCR3, HDAC9, AKR1A1, PPIA, SCN5A, PTGS2, HPSE, CDC25A, NEK2, CA12, ALK, CYP1A1, ADRA1D, IGFBP6, MMP2, ABL1, F2, DUT, ADORA2A, EPHA2, F7, CHUK, KDM4B, MMP3, FLT1, WNT3A, HDAC3, DNTT, HSD17B14, PDE4D, CA2, DHODH, HPGDS, ADCY5, ADORA3, HDAC2, GPR139, CASP1, TGFBR2, AKR1C4, TACR3, F9, CRHR1, P2RY1, AVPR1A, CDK2, HDAC4, MCHR1, TNNI3K, SLC2A1, HSD17B2, GRIA2, PTGER3, CDC7, MAP3K20, ERBB2, PTGER4, PRKCQ, SERPINE1, SMARCA4, KDR, EPHA8, PLK1, TNKS2, CDK7, JAK3, GSTM2, MET, PGK1, CSNK1G1, PNP, PARP1, PTPRF, NR1H3, SLC22A12, CYP51A1, ALB, AKR1B1, CPT2, KCNK9, PLAT, MMP25, MPG, EPHA5, PBRM1, WNT3, ADORA2B, MMP14, CSNK2A1, NR1I3, BMP4, LCK, IGFBP3, GSTP1, TNKS, PRSS1, PIK3R1, PTK2B, KDM4D, RPS6KA5, HTT, BCL2, RELA, DCTPP1, DHFR, ALPG, MAP4K4, SRD5A2, CD38, KCNMA1, CDC42BPA, EGLN1, YWHAG, AKT1, IGF1R, EPHA7, MKNK1, ESR1, PRKCZ, MMP9, PGR, KCNH2, PARP2, PLA2G2A, VEGFA, GLO1, TOP2A, MGLL, KCNA5, PDE4A, SREBF2, CSNK1A1, TAOK2, MPI, CXCR2, EPHA3, CTSB, CDK6, PON1, PTGES, SPHK2, NPY1R, PDE3A, MDM2, SNCA, PRKCA, WEE1, CYP2C9, CTSV, PRKCH, TERT, ABCG2, TYMS, EIF4A1, PTGDR2, NQO1, PREP, MAOA, PDE5A, TAOK1, PLA2G10, HNF4A, MPEG1, HTR2A, DGAT1, PRKCB, JAK2, TNF, PTPN11, PDE1B, IGFBP5, PLCG1, MAST3, HCK, IGFBP2, CTSG, MMP1, HSD11B2, DRD5, MYLK, ADK, MAOB, TGFBR1, GRM2, CSK, MELK, MARK1, MAPK8, EPHB3, NAMPT, PNMT, F3, NTSR1, ANPEP, CA9, SYK, AKR1C2, ALDH2, ELANE, CA3, MERTK, FGR, PTPRS, CYP19A1, PPARA, TAOK3, PRKCD, AURKA, KDM1A, THRB, PCNA, KCNA3, HSD17B1, PTGER1, TGFB1, CDC25C, IKBKB, DYRK2, AKR1C3, ALOX15B, FGFR2, SLC5A2, COMT, HSP90AA1, PTPN1, ESR2, AURKB, HDAC5, STK16, F10, SHBG, MAP2K3, MCL1, PTGIR, PRKG2

Column: mmc1.xlsx-Compound-target1-Unnamed_31
Genes (180): STK33, CDC25B, CXCR3, ASAH1, CSF1R, CHRM2, PGK1, HTR2B, RAF1, PDPK1, CASP1, HCRTR1, BTK, MAPK1, FLT1, HDAC11, HSP90AA1, PDE10A, SHBG, SLC6A3, PPARG, PDE4D, KCNQ1, DRD4, HDAC2, NPY1R, DYRK1A, PLK1, MCHR1, PRKCI, MAPK8, TGFBR1, PTGS1, CCR8, SLC6A11, SIGMAR1, EPHX2, PDE3A, PIK3CG, SLC6A2, LYPLA1, HTR2A, MMP9, CYP1A2, POLA1, NEK1, SCN9A, MAPKAPK2, CRHR1, NTRK1, CHEK1, CTSS, CLK4, PTGES, MMP7, SCN5A, CLK2, PYGL, CFD, CHRM1, NR1H3, TNKS, NR1H2, PKN2, GSK3A, YES1, PRMT1, ADRA2B, ADORA2A, ADORA3, HDAC10, CASP6, RELA, OPRK1, MME, CDC25A, MMP13, ALDH2, KCNK9, GNRHR, SPHK2, PDGFRB, CALCRL, DRD2, CLK3, FGFR1, NAMPT, UQCRB, CHRM5, ADORA2B, ABCG2, DCK, HSD11B1, HDAC3, TGM2, PIK3CA, OGT, HDAC6, HDAC8, F13A1, DRD3, PTAFR, CDK4, HTR1A, SLC6A13, TLR9, ALOX15, CHRM3, HRH2, ROCK2, TRHR, CDK9, CA13, CDK2, APP, PLAU, PDE4A, PARP1, TGM1, HPGDS, TRPV1, CHRM4, WEE1, CDC7, MIF, RET, MDM4, DUT, LYPLA2, PDE4B, BCHE, MMP1, TEK, CNR2, TBXAS1, KCNH2, CLK1, AR, MDM2, LIPG, DUSP3, SLC6A4, CASP7, MMP2, MMP14, HSD17B3, PLAA, ACHE, ERN1, CTSL, DPP7, SYK, BRAF, ALOX5, GRM5, CNR1, HCAR2, HDAC1, NR3C1, CTSV, AURKA, HSD17B1, SPHK1, DHODH, PFKFB3, EPHB4, CASP3, ADRA2C, ODC1, ERBB2, MAP2K1, HRH1, MTOR, SFRP1, CYP19A1, MAPT, GSK3B, HSD17B2, ADRA2A, PDE3B

Column: mmc1.xlsx-Compound-target1-Unnamed_35
Genes (200): CA7, SHBG, IKBKB, MYC, FFAR1, TNF, MPG, AHR, ABCC1, CSNK2A1, MMP9, CA1, DYRK1B, PLA2G2A, PTK2, PRKDC, BAX, FGFR1, AURKB, CA5B, IGFBP3, CBR1, CA12, CHRNA7, ESRRA, CLK1, AKR1C2, KLK1, GLO1, PIK3CA, PIK3CB, KCNH2, PTGER2, WEE1, TYR, DAPK1, AURKA, CYP1B1, HSD17B2, AKR1B10, NEK2, SLC5A2, TP53, AKR1B1, NAE1, SIRT2, AKR1C1, NEK6, XDH, CDK4, OPRD1, PTGS1, PRKCA, BACE1, PLA2G1B, KDR, ODC1, CDK6, PYGL, NOX4, ESR1, CA14, PLA2G10, PARP1, PIK3R1, CDKN1A, SERPINE1, MMP12, EIF6, RXRA, CA4, ESRRB, PFKFB3, CA13, FYN, FUT4, NQO2, PRKACA, OPRM1, EGFR, HSD17B1, CYP1A1, HNF4A, CES1, PTPN1, PRKCE, PTGER3, CDK2, MMP13, TOP1, ALOX12, HSD17B14, MAPT, FASN, ARG1, ACHE, SNCA, PTPRS, NOS2, AKT1, TNKS2, TTR, DRD4, PTGER1, ERN1, FLT3, GSK3B, PGF, CA3, YWHAG, KDM4E, VEGFA, PKN1, CALM1, CFTR, KIT, ADORA2A, DYRK1A, PKIA, CA2, PIK3CG, CA5A, TERT, AKR1C3, PLG, CYP2C9, AMY1A, CAMK2B, TNKS, CES2, ALOX15, PRKCD, NTRK2, ADORA1, CA6, IL1B, ST3GAL3, POLB, KDM5A, CYP3A4, MMP2, LCK, ESR2, CCNB1, GRK6, PTGS2, F3, MPO, AKR1A1, FUT7, IGF1R, F2, EDNRA, BCHE, INSR, NUAK1, CA9, GPR35, TAS2R31, CYP19A1, GRM5, CYP1A2, CASP3, BCL2, BCL2L1, CD38, CXCR1, PDE4D, ADORA3, ALK, AKR1C4, PLK1, AXL, ST6GAL1, MAOB, VCP, ABCB1, SYK, AVPR2, AR, CTSB, SLC22A12, SIGMAR1, PPARG, PCNA, SRC, CDK1, MET, TACR2, PIM1, ABCG2, PLA2G5, KLK2, APP, MAOA, MMP3, MAPK3, HIF1A, MCL1, ALOX5

Column: mmc1.xlsx-MAFLD-GeneCards-Gene_Symbol
Genes (1030): UGT1A9, EGF, IRAK1, NCF2, NR1H3, SLC17A5, CLU, GHRL, CAV3, ITGAM, AHI1, IGF2R, SLC25A4, CYCS, ROCK1, MC4R, SURF1, MUSK, HSPD1, PTEN, SFTPB, HLA-B, CRP, SP1, LRP1, JAG1, NR3C2, TNFSF11, SDHD, NEFH, PON2, FGFR2, CHEK2, AIRE, EP300, VPS35, CD28, CALCA, GLI3, CLCN1, BCKDHA, JAK1, DSP, PEX19, SCO2, FADS2, IL1A, CBL, FADD, PTGS1, SPG11, ABCB11, UGT1A4, ASS1, NOTCH3, CCL5, RET, MVK, SCD, CTNNB1, TPMT, BAP1, CLN3, NFKB1, LRP5, VCAM1, IL2, DMD, KIF1B, SLC19A1, CDC25A, CCR6, PEX10, OPA1, MPV17, NOD2, DHCR7, ABCD3, CDKAL1, LYN, FARSB, SERPINC1, CASP3, NBN, GM2A, SOCS1, HK1, HLA-DQA1, AKT2, CYP27A1, JUN, MFN2, WDR19, GFAP, STAT4, HLA-A, COL4A5, DDC, SP110, RINT1, GSTP1, NOS2, SEC63, MLXIPL, KEAP1, FGF2, CREB1, GANAB, TNFRSF1A, BMPR2, SLC6A4, MARS1, BCAP31, GCK, BCS1L, ATG7, CYP7B1, ADIPOQ, PDX1, PFKM, PGR, PRX, KRT8, APOA5, SOCS3, MT-CO2, PLCG2, TBX5, PSMB8, FTO, PMS2, RPGRIP1L, TWNK, OTC, HEXB, SDHA, HNRNPA2B1, FUS, HSPG2, DPP4, HSD17B13, FFAR1, SPP1, PTPRC, XK, MMP1, MTTP, LEP, GYG1, ERCC1, ADIPOR2, CNGB3, APP, SELE, IL12B, TRAF2, CASP8, PARK7, HPRT1, MYBPC3, PHYH, LAMP1, SMN1, HMGB1, TNNT2, EIF2AK4, SPTLC1, CYBB, ALG9, GAREM2, UGT1A6, CD44, PLIN1, RPS27A, HSPA5, COL1A1, PRKAA2, DGUOK, TARDBP, IL21R, TCF7L2, HSD3B7, GHR, HEXA, SCN1A, AGTR1, DSG1, SOX10, MT-ND1, COL1A2, KRIT1, VIM, PEX26, ADRB3, OPTN, RIPK1, RPL36A-HNRNPH2, GAPDH, HFE, FOXO1, CCND1, CYP7A1, SMPD1, XDH, TP53, TREM2, APOA2, AHR, PKD1, APOC2, SLC2A2, SCN5A, PRPS1, SEPSECS, MITF, PEX2, BEST1, IL5, SLCO1B1, UGT1A8, PRKAG2, NAGA, MMP9, PPARGC1A, FLT3, APOH, JAK2, RELA, CYP2C19, GSR, VHL, EGR2, PIK3CG, IFNGR1, GAA, SRC, PEMT, ENO3, GALT, PPT1, JUP, RAB7A, IGF2, MTMR2, TFR2, NFE2L2, HSP90AA1, TYMP, ATP2A1, BDNF, FCGR2A, SLC12A3, HADH, CDK4, FABP7, EDNRA, POLGARF, PPARG, MT-CO1, AXIN1, POLG2, BRIP1, APOA1, TRAF3, DLD, ACADM, ABCC2, AKT1, ESR1, BCKDHB, CCN2, THBS1, SOD1, RYR2, RYR1, YAP1, NAMPT, FN1, NR1I3, SFTPC, PTPN1, ACHE, ZAP70, SCARB2, HJV, PSEN2, ERBB3, DCAF8, MET, POMC, RNF213, LARS1, CAV1, NPHP4, NFKBIA, CDKN1A, FAM13A, SH3TC2, SYNJ1, PRKAA1, POMGNT1, NEFL, ESR2, ARG1, TRPV4, ITGB1, PRKCD, HLA-DQB1, AGPAT2, RBP4, AHSG, CBS, ABCG8, VWF, SCARB1, SFTPD, CLCNKB, F5, TGFBR2, LRSAM1, ATM, F9, ALDOB, PTH, GAMT, UGT1A7, ARSA, NLRP1, DBT, PANK2, AR, PRMT7, POLG, CFI, TNFRSF11B, ALPL, KCNQ1, HBA1, IL1B, CYBA, CXCL12, LEPR, MIF, GYS2, GALC, PEX14, HADHB, ICOSLG, BAX, NPHP1, XIAP, CDKN2B, SDHB, WFS1, TMEM67, EIF2AK3, ERCC2, COMT, ALOX5, CC2D2A, MLH1, NCF4, BSCL2, ATP7B, ANGPT2, THBD, FTL, TTN, CXCL8, CYP3A4, FADS1, LRP6, CAT, SBF1, GDAP1, PCK2, RXRA, AARS1, PPARD, GCKR, ALDOA, ABCB1, ETFDH, CES1, EDN3, DPYD, GPT, PTPN11, TGFBR1, APOC1, ALG8, NKX2-5, GBE1, CASR, HGF, SLC4A1, SLC22A4, TFRC, IL6, B2M, ELOVL2, PHKB, HP, CEP290, PEX7, FIG4, FLT1, ABCB4, PLA2G2A, SOS1, BRCA2, SLC37A4, MMP3, SOX9, GLA, BRAF, UCP3, IRF5, UGT1A3, IL10RA, FABP2, ATP8B1, DES, IDUA, CDKN3, MT-ND3, UGT1A10, GYS1, FECH, SMAD3, SLC25A13, CLCN5, GPC3, IL4, CHAT, HAMP, MAPK8, MYH9, PINK1, CRB1, F2, MAPK14, PLA2G6, RBCK1, IGHMBP2, BARD1, FH, PDCD1, TH, PPARA, CYP21A2, CPT2, PSEN1, SERPINA3, MTHFR, RAD50, IGFBP1, CPS1, CST3, APC, NR1I2, TTR, CYP4V2, NDUFS4, EPRS1, IL17A, SERPINA1, F3, PRKN, NCF1, CDH23, RPE65, IKBKB, DDIT3, DKK3, TUBA1A, SPINK1, USH2A, KCNH2, SDHC, SIRT1, ELOVL5, BTD, ACSL5, FTH1, ADAMTS13, CYP2B6, AGL, SNAP25, FGFR3, GFER, TERT, ECHS1, SMARCAL1, ELOVL4, ABCA1, SLC22A5, TANGO2, PEX6, HBA2, NOTCH2, TRMU, ITGB3, VCP, ACADVL, MTOR, GALNS, GUCY2D, H2AC18, PAX2, PMM2, APOA4, AGER, PALB2, SLC25A20, PDHA1, ABCG5, IGFBP3, FABP5, IL12RB1, PRNP, FABP12, AGXT, NDRG1, RUVBL1, EGFR, DNMT3A, PFKL, FABP6, ADRB2, MT-ND6, SCN9A, LPL, IFIH1, MAPK3, COPA, FA2H, FFAR4, PARP1, MYO5B, PCSK9, MSR1, HAX1, MMACHC, ELP1, PNPLA3, NR3C1, SCP2, HNRNPA1, HLA-C, NLRP3, CYP3A5, CD8A, REN, CTSB, ABCG2, CXCL10, EPHX2, FLNA, DNAJB11, BCHE, GNE, CD14, MMAB, ADA2, PYGL, SREBF1, PCCB, CEBPA, CCL2, APBB1, ASPA, LRRC56, ABCA3, NTRK1, AMACR, KARS1, TUG1, ASL, SLC27A6, SF3B2, PROM1, GPX1, ERBB2, SFTPA1, PIK3R1, UCP1, FAS, COL4A1, PPIG, ABCC6, FASLG, HRAS, AKR1A1, MMAA, MUC1, ACVRL1, ETFB, CREBBP, PHKA1, ZMPSTE24, PCCA, LIPA, PRKCSH, IL23R, NPHP3, STAT3, FOXP3, NAGLU, KRAS, AGT, PEX16, CYP19A1, NEU1, TFAM, CDKN1B, PLG, RAF1, ADH1C, IL1R1, HMGCR, HSPA4, HSD11B1, LITAF, INSR, ACADL, PTCH1, SBF2, CSF1R, PEX1, PSMB9, NPC2, NR1H4, XRCC1, HNF4A, ATP2A2, NF1, HMGCL, GJA1, IDH2, NPY, CYP17A1, FGA, LPA, SPG7, GCDH, NPPA, NEK1, GATA4, MAPT, NPPB, RRM2B, SOD2, NR4A2, IFT140, ALPP, F7, TIMP1, LIPC, FABP1, PKHD1, CPT1A, UCP2, HLA-DRB1, ACAD9, BACE1, GJB1, ELN, C9orf72, ELOVL1, STING1, SLC27A2, TM6SF2, G6PC1, GP1BA, MAT1A, CARD11, IDH1, HTR2A, NGF, MYC, DGAT2, KDR, EDNRB, MT-ND2, ADAM10, IRS1, NOS3, PHKG2, PHKA2, CYP2D6, ACE, AKR1D1, HSPB1, MDM2, NOTCH1, TSC2, HIF1A, ALDH2, NPC1, RHOA, RDH12, KRT18, FGD4, RB1, CYP27B1, ACSL4, ELOVL6, PRKAR1A, BRCA1, HSPB8, COL4A4, PDGFRA, TRIM2, CHUK, EMD, MYH7, ACOX1, DNAJC6, TF, LDHA, PEX5, SHOC2, PNPLA2, PKD2, LRRK2, GCLC, VDR, EPO, DYNC1H1, ACSL1, LMNA, FGF21, ACACA, CYP1B1, PTPN22, INS, DCTN1, TLR2, GLUL, MKI67, CHD7, CTSD, IL13, ABCC1, CFTR, GNAS, IL2RA, PLAU, GGT1, HNF1A, RUNX1, HLA-DPB1, DHFR, RAPSN, LRAT, BGLAP, SKP2, AIFM1, DRD4, GARS1, PSMB4, CD40LG, SLC10A1, SAR1B, FBP1, TNNI3, EDN1, BCL2, TBK1, DNM1L, ADA, CYP1A2, FBN1, PLA2G7, PEX12, SMARCB1, SLC6A3, HSD17B10, PC, IKBKG, BMP2, RETN, CP, IRS2, STK11, SLC12A1, STAT1, FABP3, TRADD, TG, GATA3, TNFAIP3, SHBG, UGT1A1, CSF3, PAH, MUTYH, SST, MSH2, ABHD5, COL2A1, G6PD, LMNB1, COL3A1, ALDH3A2, TSC1, TNF, MME, GSTT1, TGFB2, TLR5, ARID1A, NBAS, HSD17B4, SATB2, NQO1, ABCD1, SF3B1, PRPH2, AFP, LMBRD1, HNF1B, CFH, ITCH, CDK2, MYD88, ETFA, BMP6, IL10, CDH1, TLR3, CTLA4, MMUT, PIK3CA, SREBF2, SORL1, XBP1, ADAM17, ACADS, LDLR, EPAS1, TPP1, ABL1, SPATA22, GSK3B, CD79A, IL6R, MLC1, SLC27A4, ERCC6, CDKN2A, SETX, MECP2, ATF4, TYR, IL6ST, IFNG, UCHL1, GUSB, MTR, BBS1, ENPP1, FAR1, PMP22, LCAT, MORC2, CNR1, SERPINE1, CD36, SQSTM1, TGFB1, CYP1A1, MT-CO3, MMADHC, CRYAA, WT1, CXCR4, FOS, SLC2A1, TYMS, EIF2S1, DRD2, PDGFB, YARS1, NAT2, PCK1, CYP2C9, MUC4, LBR, IL1RN, FAH, PTGS2, PLA2G4A, MAOA, FMR1, SLC27A1, SLC11A1, GSTM1, KCNJ11, MAPK1, CCR5, CYP4A11, CD4, DNM2, FGFR1, GBA1, EZH2, MED25, EHHADH, VAPB, MKS1, HADHA, GLB1, CD274, MT-CYB, CYP2A6, CAVIN1, PDGFRB, PSAP, GH1, FGF23, PKLR, CSF2, SYK, PLP1, TET2, SEC61A1, FABP4, PRODH, APOB, PHOX2B, SHH, MPZ, KIT, SLC40A1, GCG, COX5A, KL, DLG4, BCL10, SNCA, GPHN, IGF1, LIPE, POR, LAMP2, FAAH, HBB, OFD1, PYGM, ATP7A, SMAD4, KRT19, MPO, CD40, EPHX1, NPM1, ATXN2, ABCA4, MT-ND4, MBL2, ALB, ATRX, HMOX1, APOE, TNFRSF11A, ANGPTL3, ADH1B, NKX2-1, PEX13, APOC3, MEN1, PON1, MMP2, C3, CETP, ABCC8, MT-ATP6, SLC2A4, MLYCD, C4A, ACTB, ALK, IGF1R, TNFRSF1B, ENG, VEGFA, MSH6, SELP, TRAF6, MEFV, CYP2E1, PLEKHG5, ALMS1, FLNC, DNMT1, GPD1, ELANE, CYP2C8, OCRL, CD46, LCN2, IL18, SMARCA4, TBP, LTA, TLR4, IL7R, PLAT, HTT, CACNA1A, INF2, IFNA1, PRL, MT-ND5, FASN, ABCD4, NRAS, NR1H2, CALR, MAP2K1, ASAH1, ACTA2, ICAM1, ATXN3, GRN, SMARCA2, GJB2, FADS3

Column: mmc1.xlsx-MAFLD-OMIM-PARK10
Genes (168): CFAP74, ARCN1, FAAH, MEAF6, LSM10, GBA1, LAPTM4A, CELA2A, FABP1, SMCP, CAP1, RAB10, TLR5, ATP1A1, CIART, NBAS, SHCBP1L, FCRL4, GARIN4, CFAP45, ROCK2, MAL, KHDRBS1, SPAG17, MAGI3, TRAP1, TESK2, DCAF6, FMO4, VAMP4, TAF13, KRTCAP3, ELOVL1, MTHFR, FAF1, RAB4A, MAP1LC3C, ZNF687, DLGAP3, NOTCH2NLC, VAMP8, AGL, UBAP2L, MAP10, ITGB1BP1, ALPL, PRADC1, PARK7, SNAPIN, YY1AP1, CD58, ETAA1, CATSPERE, ERMAP, MFN2, DNAJC6, APOB, M1AP, DBT, AQP9, LAPTM5, CFAP57, LDAH, ASPM, EDARADD, SPATA17, ADAM17, KIFAP3, CAMSAP2, MPZ, MAPRE3, CNTNAP5, BLACAT1, GEMIN6, AGTRAP, TSNAX, PATJ, TRNAU1AP, MAST2, NCF2, SPATA6, TRAF5, SLC27A3, NRAS, IL10, CCSAP, MMACHC, TAF1B, YAP1, RHD, ABCA4, ECM1, RPAP2, TAF12, ABCG8, SFTPB, AIDA, INAVA, HAX1, FOXD3, DCAF8, CTNNA2, PSMB4, THRAP3, FMO1, PSEN2, CKAP2L, BCL11A, COPA, EBF3, CFAP126, PLEKHG5, KRTCAP2, LMNA, CDCA8, HADHA, ALMS1, THEMIS2, SRARP, YARS1, TIA1, NECAP2, KIF1B, SAP130, GMCL1, GDAP2, ZAP70, VAMP5, CADM3, TAF1A, RNF220, IL23R, CFAP276, AJAP1, MFAP2, FCRL5, EML4, CDCP2, MUC1, GAREM2, MXRA8, VAMP3, SNAP47, AAK1, ARV1, MTA3, RAB25, RHCE, ECE1, CLASP1, MPV17, CFAP221, TACSTD2, DAP3, TNNI3K, REN, FABP3, CHN2, HTRA2, PKLR, PINK1, ELAPOR1, IL37, NOC2L, SPATA46, CATSPER4, DMAP1, TGFBRAP1
